Paper: PMC7419307
Gene lists read by software from the paper's tables and supplementary files (Rummagene). Names were converted to human gene symbols, whatever the organism studied; row order is not kept.

Column: 41386_2020_664_MOESM1_ESM.doc-0-Gene
Caption: considered in the present study. Detailed information on each dataset is provided in Table **S1**  Supplementary material
Genes (6): ZNF584, FRAT1, FRAT2, ST3GAL3, CGB1, RNF225

Column: 41386_2020_664_MOESM1_ESM.doc-10-Unnamed_0
Caption: considered in the present study. Detailed information on each dataset is provided in Table **S1**  Supplementary material
Genes (20): CUBN, ELOVL1, CDC20, SEMA6D, KDM4A, SLC6A9, MANBA, FOXP2, TIE1, ST3GAL3, HYI, SZT2, CDH8, SORCS3, PIDD1, PTPRF, DUSP6, MPL, CCDC24, MEF2C

Column: 41386_2020_664_MOESM2_ESM.xls-Suppl_Table_9D-Unnamed_9
Caption: and quality control (QC) filters for each of the datasets are shown in Table **S1**  Supplementary tables
Genes (5): TRIM59, C3orf80, IFT80, OTOL1, KPNA4
